Gene lists read by software from the paper's tables and supplementary files (Rummagene). Names were converted to human gene symbols, whatever the organism studied; row order is not kept.

Genes (928): AATF, ABCA1, ABCA3, ABCC1, ABCC10, ABCC3, ABCD1, ABCF1, ABCG2, ABHD15, ABHD6, ABI1, ABITRAM, ABL2, ABT1, ACOT7, ACSL4, ACTG1, ACVR2B, ADAM12, ADAM15, ADAMTS5, ADAMTSL5, ADGRE2, ADGRG1, ADM, ADRB2, ADRM1, ADSS2, AFAP1L2, AFDN, AFF1, AGFG2, AGO2, AGTRAP, AIMP2, AKAP1, AKAP8, ALOX5AP, ANGEL1, ANKFY1, ANKHD1, ANKRD11, ANKRD13B, ANKRD36B, ANKRD42, ANKRD52, ANKS1A, AP1M1, APRT, ARFGAP2, ARFIP1, ARHGAP25, ARHGEF2, ARID3A, ARL6IP6, ARNT, ARPC1A, ARRDC1, ASB1, ASB2, ASL, ASPHD1, ATG2A, ATIC, ATOSB, ATP13A2, ATP6AP1, ATP6V0C, ATP6V1B2, ATP6V1C1, ATP6V1E1, ATP6V1G1, ATR, ATXN2L, ATXN7L3, AVEN, AXIN1, BAK1, BAMBI, BAZ1A, BCKDK, BEX1, BICD2, BIRC3, BIRC6, BLTP2, BMAL2, BMP2, BMPER, BNC1, BNIP3L, BOLA2B, BRD3OS, BRD9, BRK1, BSDC1, BTN2A1, BTRC, BYSL, C1QBP, C1orf35, C2CD2L, C3orf52, C6orf47, C7orf25, CAB39, CACHD1, CALU, CAMK2N2, CAMSAP1, CANT1, CAPN10, CAPN15, CARS1, CARS2, CAST, CBLN2, CC2D1B, CCDC92, CCDC9B, CCNJL, CCNYL1, CCRL2, CCT8, CD151, CD44, CD68, CDC42BPB, CDIP1, CDIPT, CDK12, CDKN2D, CDYL2, CEBPD, CELSR1, CENPB, CEP104, CEP250, CERS2, CFL2, CHD8, CHST11, CHST14, CLCC1, CLCN2, CLCN7, CLDN12, CLIC1, CLIP1, CLK3, CLPTM1, CLPTM1L, CLSTN1, CLSTN2, CMAS, CMIP, CNNM3, CNOT12, CNTNAP1, COG1, COG2, COLGALT1, COMT, COPS7A, CORO1B, COX17, CPPED1, CRLF3, CSF2, CSGALNACT2, CST1, CSTB, CTC1, CTSD, CUX1, CXCL1, CXCL6, CXCL8, CYB561A3, CYB5D1, CYB5D2, CYB5R1, CYP2S1, CYP4V2, DAAM1, DAG1, DAP3, DBNDD1, DBNDD2, DCAF16, DCAF6, DCTD, DDA1, DDOST, DDRGK1, DDX21, DDX27, DDX49, DDX60L, DENND2B, DGKD, DGKE, DHX16, DHX32, DIAPH1, DIO2, DLL3, DMAC2, DNAAF19, DNAJB12, DNAJC5, DNTTIP2, DOCK5, DPH2, DPP7, DST, DTX4, DUSP1, DUSP16, DUSP3, DUSP8, E4F1, EAF1, EBPL, ECE1, EDEM1, EHD2, EHF, EIF3B, EIF4A1, EIF4G1, EIF4G2, EIF5A, EIF6, ELL, ELMO2, ELOF1, EMC7, EMG1, EML1, EMP2, ENO2, ENOSF1, ENTPD7, EP400, EPB41L1, EPHA2, ERN1, EVA1A, EVC, EXOC8, EXOSC5, EYA3, FAM120B, FAM131A, FAM167A, FAM219A, FAM222B, FAM234A, FBRS, FBXL16, FBXL18, FBXL6, FEM1B, FER1L6, FJX1, FLII, FMNL3, FNBP1, FNDC10, FOXF2, FOXK2, FSTL1, FTH1, FYN, FYRD1, G6PC3, GAK, GALE, GATAD2A, GBA2, GCLM, GDF1, GDI1, GET1, GFPT1, GIPC1, GIT1, GLIS3, GM2A, GMFG, GNA12, GNAI2, GNB1, GNG10, GPATCH4, GPER1, GPR108, GPR153, GPR157, GPR68, GRB10, GRIPAP1, GRN, GRWD1, GSS, GTF3C4, GTPBP10, GTPBP3, GYS1, HADHB, HAGH, HARS1, HCFC1, HEBP2, HECTD1, HECTD4, HECW2, HERC2, HES4, HGSNAT, HIPK3, HLA-E, HMGXB3, HMOX2, HPCAL1, HPS6, HSD11B1, HSPA4, HSPA9, HSPBP1, HUWE1, HYOU1, HYPK, ICMT, IDH3A, IER3, IFI30, IFI35, IFNGR2, IGF2R, IGIP, IKBKE, IL11, IL1A, IL1R1, IL32, IL4R, IMPDH1, INHBA, INKA2, IPO13, IPO4, ISG20L2, ITGA3, ITGB3, JAK1, JMJD6, JOSD1, JUP, KATNIP, KCNJ2, KCTD13, KCTD20, KCTD5, KDM6B, KDSR, KHSRP, KIAA0930, KIAA1191, KIAA1217, KIFC3, KLC1, KLC2, KPNA1, KPNA6, KYNU, L3HYPDH, LAGE3, LAMB3, LARP1, LARP4, LCE2C, LDLR, LETM1, LGMN, LIF, LIMD2, LIMK1, LMTK2, LPCAT2, LPXN, LRP8, LRRC57, LRWD1, LTBR, LYAR, LYN, LYSMD1, LZTS3, M6PR, MAD2L1BP, MAFK, MAMLD1, MAP1B, MAP1LC3B2, MAP2K1, MAP2K7, MAP3K10, MAP3K11, MAP3K5, MAP4K2, MAP7, MAPK11, MAPK12, MAPK8IP1, MARVELD1, MAST2, MCOLN1, MCU, MDGA1, MDN1, MED1, MEIS3, MEPCE, MFN2, MGAT4B, MGLL, MIB1, MICA, MICALL1, MKNK2, MME, MMGT1, MMP7, MMP9, MORC2, MRGBP, MRM3, MROH1, MRPL12, MRPL36, MRPS2, MRS2, MRTO4, MSX2, MTF1, MTFMT, MTFP1, MTG1, MTMR14, MTOR, MYBBP1A, MYC, MYCBP2, MYO1B, MYO5A, NAA60, NAB1, NAPA, NAV3, NCDN, NCOA3, NCOA5, NDN, NDST1, NDST2, NDUFAF3, NDUFV3, NECAB3, NECTIN1, NEDD4, NEFL, NEFM, NF1, NFE2L1, NFKB1, NFKB2, NFKBIA, NFRKB, NIN, NINJ1, NIP7, NIPA1, NIPA2, NOC4L, NOL4L, NOP10, NOP14, NOP16, NOP56, NOTCH1, NPC1, NPLOC4, NPRL3, NR4A3, NRBP2, NRG1, NSDHL, NSF, NSMF, NSUN2, NUDT14, NUFIP2, NUP188, NUP58, OAF, OPTN, OR8D1, ORMDL2, ORMDL3, OSBP2, OSBPL11, OSGIN2, OSMR, OSTM1, OTUB2, OTUD3, P2RX4, PABIR1, PABIR2, PANK2, PAPPA, PARM1, PCBD1, PCGF3, PCGF5, PCNX3, PCYOX1, PCYT1A, PDCD10, PDCD5, PDE12, PDE4B, PDPN, PDS5A, PDZK1, PEDS1, PEF1, PEG10, PFDN1, PFDN2, PFKFB2, PGK1, PHETA1, PHLDA2, PIK3CD, PIKFYVE, PIM2, PIP5K1C, PLA2G4C, PLCB3, PLCD3, PLD6, PLEK2, PLEKHA1, PLEKHB2, PLEKHM1, PLPP2, PLXNA1, PLXNA2, PLXND1, PNKD, PNKP, PNO1, PNPLA2, PNPLA3, PNPLA6, POLG, POLR1A, POLR1B, POLR3A, POLR3E, PORCN, POU2F2, PPARGC1B, PPIF, PPM1G, PPM1H, PPP1R11, PPP1R15A, PPP1R26, PPP1R37, PPP1R3F, PPP2R5B, PPP3CC, PPP3R1, PPP6R2, PPT1, PPTC7, PRDM10, PRDX3, PRKDC, PRMT1, PROSER2, PRXL2B, PSEN1, PSG2, PSMB7, PSMD11, PSMD8, PSME3, PTBP3, PTDSS2, PTGS2, PTPN11, PTPRE, PTPRJ, PTPRN, PTRH1, PUS1, PWWP2B, PYCR2, QPCT, QSOX2, RAB11FIP1, RAB11FIP5, RAB1B, RAB21, RAB22A, RAB27B, RAB32, RAB35, RAB38, RAB3A, RAB3D, RAB4B, RAB5C, RAB7A, RABGGTA, RAD23B, RAET1L, RALB, RALGAPA1, RANGAP1, RAP1GAP2, RAPH1, RASL11A, RASSF3, RBM19, RCE1, REEP6, RELB, RETREG3, RETSAT, REXO1, RHOB, RHOC, RIN3, RIOX1, RIPK2, RIPOR3, RNASEH2C, RNF123, RNF14, RNF166, RNF19B, RNF213, RNF215, RNF4, RNPEPL1, ROBO4, RPL22, RPL23A, RPS14, RPS27L, RPS6KA1, RPTOR, RRAGD, RRN3, RRP1, RRP12, RTEL1, RUFY1, RUSC2, SACK1G, SAMD4A, SBNO2, SCAMP3, SCAMP4, SCAP, SCARB1, SDHAF1, SEC11C, SEC62, SEMA4C, SEMA4D, SENP3, SEPHS2, SERINC3, SERPINA3, SERPINB1, SERPINB2, SF3B4, SFT2D3, SGPL1, SH2B3, SHB, SHC2, SHC3, SHISAL1, SIGLEC15, SIRPA, SKI, SLC11A2, SLC12A6, SLC15A4, SLC16A1, SLC16A3, SLC16A6, SLC18B1, SLC25A11, SLC25A15, SLC25A19, SLC25A32, SLC25A44, SLC26A11, SLC26A2, SLC29A1, SLC33A2, SLC35F5, SLC37A3, SLC4A2, SLC5A6, SLC66A1, SLC6A8, SLC75A1, SLC7A1, SLC9B2, SLC9D1, SLCO2B1, SLCO3A1, SMAD7, SMG5, SMG7, SMG8, SMPD2, SMS, SMURF1, SNAP23, SNAPC2, SNCB, SNRPD3, SNX21, SNX8, SOCS7, SP140, SPG21, SPHK1, SPR, SPRING1, SPRY2, SPRYD3, SPTBN1, SQSTM1, SRCAP, SRD5A1, SRFBP1, SRPK1, SRRD, SSRP1, ST3GAL2, ST3GAL4, STARD13, STAT3, STAT6, STBD1, STEAP3, STK10, STK32B, STK32C, STK4, STK40, STRN4, STUB1, SUPT16H, SUPT5H, SUPV3L1, SYDE1, SYPL1, SYT11, TAF13, TAF6L, TANGO2, TAP1, TAP2, TAX1BP3, TBC1D10B, TBC1D24, TBC1D9, TBC1D9B, TCIM, TFCP2, TFPI, THAP10, THOP1, THSD4, TIMM44, TIMM8B, TLE3, TMCC1, TMED8, TMEM11, TMEM115, TMEM120A, TMEM120B, TMEM127, TMEM132A, TMEM164, TMEM184C, TMEM259, TMEM41A, TMEM51, TMEM63A, TMX4, TNFAIP3, TNFRSF10A, TNFSF15, TOM1, TOMM40, TOR1B, TP53INP2, TPCN1, TPK1, TPRG1L, TRAF3, TRAPPC14, TRIB3, TRIML2, TRMT6, TSC2, TSC22D4, TSR1, TSR3, TUBA4A, TUBB2A, TUBB3, TUBB4B, TUBG1, TUFM, TWF2, TXNDC11, TXNDC5, U2AF2, UBAP2, UBE2E1, UBE2G2, UBE2J2, UBE2K, UBE2N, UBE2O, UBE2Q1, UBE3B, UBE3C, UBQLN4, UBR4, UGCG, ULBP1, ULBP2, ULBP3, ULK3, UNC45A, UNG, URB1, URGCP, USP31, USP40, UST, UTP3, UVSSA, VAPA, VAT1, VCF1, VDAC1, VMA21, VPS13C, VPS37C, VPS53, VWA5A, WDR20, WDR35, WDR37, WDR47, WDR55, WDR77, WDR82, WIPF2, WRNIP1, WSB2, WWP2, XKRX, XPO4, XYLT2, YDJC, YOD1, YWHAH, YWHAZ, ZBTB7A, ZC3H12A, ZDHHC6, ZER1, ZFYVE26, ZG16B, ZKSCAN5, ZMPSTE24, ZNF121, ZNF142, ZNF217, ZNF324, ZNF407, ZNF432, ZNF438, ZNF460, ZNF516, ZNF544, ZNF583, ZNF592, ZNF618, ZNF652, ZNF706, ZNFX1, ZNG1A, ZPR1, ZSCAN22, ZSWIM4, ZSWIM8, ZZEF1
Column: aaw0254_Data_file_S3.xlsx-genes_controled_only_by_TLR10-Unnamed_0
Caption: Data file S3

Genes (261): ABCF2, ACER2, ACSL5, ADCY7, ADORA2B, AFG3L2, AHNAK2, AK4, AKIRIN1, AMPD3, ANKRD36, ANOS1, AP2A2, ARHGDIB, ARHGEF10L, ARL8B, ARNT2, ASS1, ATG7, ATL3, ATP11A, ATP11C, ATP13A3, ATP2B1, BCL2A1, BHLHE41, BNIP3, BTN2A2, C1QTNF1, C2CD2, C3, C9orf72, CCL20, CCL3, CCL4, CCNE1, CCNJ, CCT5, CD320, CDA, CDCP1, CDK17, CDV3, CDYL, CES1, CHCHD4, CHMP4B, CHRAC1, CKB, CLMP, COQ2, COXFA4L3, CSF3, CSNK2A1, CTSS, CXCL2, CXCL3, CXCL5, CYP1B1, CYP26B1, DGAT2, DICER1, DNAAF5, DNER, DPP4, DUSP4, E2F7, EEF1A2, EEIG1, EHD1, EIF4EBP2, ENTPD5, EPS15L1, ESM1, FADS3, FAH, FAM20B, FAM234B, FERMT1, FGF2, FGGY, FICD, FKBP4, FOXO3, FOXQ1, G0S2, GAN, GCH1, GEMIN5, GFPT2, GGCT, GID4, GNAI3, GRPEL1, GSAP, GSK3B, HBEGF, HDGF, HECTD2, HIF1A, HIPK2, HSPD1, IL1B, IL6, IL6R, IPO5, IRAK2, ITGB8, ITPK1, ITPR2, IVL, JAG2, JCAD, KCNJ15, LAPTM5, LCE1F, LCE2D, LCE3D, LIPG, LONRF3, LPIN1, LRRC15, LYPLA1, MAN1A1, MCTP1, MEDAG, MFSD2A, MLKL, MMP1, MMP10, MMP3, MRPL33, MRPL46, MT1X, MTMR9, MYO1D, NAMPT, NCS1, NDP, NFKBIZ, NKAIN1, NKD1, NOC2L, NOLC1, NPTXR, NR3C2, NT5E, ODC1, OGDH, OGFRL1, P2RX5, PA2G4, PANK3, PANX1, PAQR3, PARVB, PCNX1, PDCD11, PDZD8, PI3, PLEKHN1, PLPP5, PNP, PODXL, PREX1, PRKD3, PRKX, PSMA3, PTPN12, PTRH2, PVR, RAB31, RAC2, RAPGEF4, RASD1, RHBDF1, RHBDF2, RIN1, RNASET2, RP1, RPL14, RPL37, RRAD, RSL1D1, SAA1, SAA2, SAMD8, SAT1, SERPINA9, SERPINB4, SERPINB7, SETD7, SFXN4, SGMS2, SIK1, SLAMF8, SLC25A22, SLC25A37, SLC2A6, SLC30A1, SLC35E4, SLC39A14, SLC43A3, SLC46A3, SLC4A11, SLX9, SNPH, SNX5, SOCS3, SOD2, SP100, SPAG9, SPNS2, SQOR, SRD5A3, ST6GALNAC4, STXBP1, SYNC, TAGLN2, TAGLN3, TANC2, TFPI2, TFRC, THAP6, THBD, TM4SF19, TMCC3, TMEM154, TMEM33, TMEM53, TNFAIP2, TNFRSF10B, TNFRSF10C, TNFRSF10D, TNIP1, TNIP3, TRAF3IP2, TRAP1, TREM1, TRIM36, TTC19, TTC9, TTL, TTLL12, TUBB6, UBIAD1, USP12, USP53, UTP25, UXS1, VEGFA, VNN1, WIPI2, WWC1, XPO5, XPO6, ZC3H12C, ZEB2, ZNF335, ZNF710, ZSWIM6
Column: aaw0254_Data_file_S2.xlsx-Genes_co-regulated_TLR2_TLR10-Unnamed_0
Caption: Data file S2

Paper: PMC6551188
